Source: Rummagene, which extracts columns of genes from supplementary tables. Genes are given as human symbols even where the study used another organism, and not in the table's order.

Genes (534): MARCKSL1, GLA, KIF7, CCNYL1, CCDC28A, SEPTIN3, IGF2R, APOB, SLC25A25, SMCR8, SLC39A14, SLC7A11, MINPP1, RHOBTB3, NOS1AP, BPHL, LGMN, TSC22D3, TMOD2, ANKRD10, SDF2, CAV1, TXNIP, SLFN5, SLC12A2, MACROD2, ALG3, SCARB2, BNIP2, DCXR, MON1B, RAB20, ACLY, DUSP14, CARS1, GGCX, VPS37A, SLC38A1, PTGES, HSPD1, TMED5, STX8, TWNK, CAVIN3, PLD1, PHGDH, AMOTL2, ACOX1, BTBD2, ALG13, GGA2, MYORG, POGLUT2, FTH1, EPHA4, QNG1, TMEM35B, IFT88, BGN, LPIN2, SLC67A2, SNAP47, FKBP7, STON2, SESN2, S100P, ATG9A, ABHD2, BRD2, ETFB, ADIRF, ATP2B1, SMPD1, CTNNA2, B3GAT3, GTF2IRD1, FKBP14, ACYP1, SARAF, GSN, TRIM37, MFGE8, B4GAT1, DYM, CPT1A, NPTXR, CPT2, SIPA1L2, ITPR1, FARP2, TMEM43, MOCS1, PIP5K1C, GALNT1, GTPBP2, CHD2, ETFDH, AMN1, AS3MT, ELMOD2, RMND5A, ATP6V0A1, CNTRL, AKR7A2, DNAJC3, DPY19L1, IFT122, ACSS2, HERPUD1, ARMCX3, GSTT2, ARMC9, FECH, P3H4, GDPD1, CEP128, SDC2, PTER, GRIA1, PRAF2, HSPA4L, GSKIP, PITHD1, ARL2BP, NLRP13, OS9, PNPLA8, L2HGDH, TAF1, ETNK1, TMEM192, CCN2, DIRAS2, TMCC3, NUDT12, MOSPD2, KIF3A, F10, CSGALNACT2, ATP2C2, UNC119B, RAB3D, VPS53, GALNS, TSPAN33, TMEM245, RALGAPA1, DHRS7, UBR3, DBT, SLC25A44, TPM1, IBA57, WDTC1, MT-ND2, RYBP, CARHSP1, FAM8A1, ATP5PD, SLFN11, C11orf68, PSMB9, MPC2, GLIPR2, NHEJ1, AKAP11, IDI1, ERO1B, FAM107B, VPS41, SLC7A5, NSFL1C, PRNP, NQO2, MYDGF, CPEB4, LYSMD3, RNF146, RNF170, NUS1, ARHGEF26, GPATCH3, GGPS1, LAMP2, PTPRD, UQCR11, RAB2B, AASS, SERPINB4, DPM3, MESD, ARVCF, MISO1, SFR1, CHMP1B, CHRNA5, HSD17B7, CPNE2, GFPT2, TMEM39A, AREG, TIMM44, NT5E, SETD9, SOD1, WDR47, MIGA1, IFRD1, EDEM1, ARV1, OGA, GLRX, TUBB2A, ENO2, FNBP1, SLC38A2, LRPAP1, TMC6, MYO1D, GRAMD1B, SLC7A1, SCPEP1, ING1, SSR1, NDUFB7, MAP2, NDUFS4, SS18L1, HSD11B1, OSBPL6, PGPEP1, PUS10, DLAT, VASN, TTC39B, ABCD3, RIPK1, G6PD, PLPP1, ARL8A, CAT, DCAKD, GBA2, FTL, CCNT2, RDH11, AUH, LRRC20, FDX2, NMNAT1, HEXA, SQOR, RUNX1, MIA3, SPPL2A, MAP1B, HEATR6, P3H1, CTDNEP1, HNRNPR, DYNLL2, H1-0, FAM3C, MTRES1, OPHN1, NAGK, ITGA2, GXYLT1, RUBCN, PDE6D, CCDC175, OGG1, SKIL, MT-ATP6, FBP2, TRIP12, ERO1A, ADGRL2, FKBP2, IDH1, NCEH1, TECR, PIKFYVE, MBD4, C1QBP, GNPTAB, SAYSD1, HDAC4, CEP97, AFG1L, DNAJB14, AHR, NUCKS1, SFT2D3, GKAP1, TBPL2, CALCOCO1, AP4M1, DHFR2, IGHMBP2, WFS1, IQCB1, BTN2A1, ELOVL4, MT-ND5, HABP4, TMEM106B, ALDH2, SLC1A4, POMK, MIMS2, NUBPL, SLC12A4, SYTL4, TMEM38B, RPS6KB1, STK38L, RPAP2, RAB27B, YARS1, A1CF, ALDH3A2, HYOU1, HSD17B4, UBLCP1, ACOT13, SLC3A2, KCTD18, GUF1, HSDL1, ALDH5A1, PBXIP1, GCA, PSAT1, CLN5, TMBIM6, RRM2B, ISOC1, STXBP1, PDPK1, WWC1, PGM2L1, COL4A5, EMC7, TMEM68, GOLGB1, NFX1, SCD5, SULT1A4, ERP44, RAB3A, PLA2G15, KIAA0513, PRSS8, PEA15, CDK11A, STX3, RNF41, ZCCHC24, H1-10, HYCC1, NEMP1, ATL1, FAAH2, PREPL, NXT1, ARG2, TTC14, SMAD4, CS, LPIN1, GNAZ, KRIT1, BBS2, ECSIT, GDE1, ENTPD5, SH3BP2, GRPEL2, GLS, NUDT2, ATF6, TMPO, RABGAP1, CTH, MED30, SLC25A4, PNPLA6, CLU, KDSR, CYRIA, GGH, DCUN1D3, LMTK2, HSPA13, AP4S1, RNGTT, THNSL2, PRKACB, STX12, HSDL2, NUDT16L1, TUBE1, C18orf32, RHOB, TMEM45B, MED13L, OSTM1, TIMP1, ALG11, CYP2J2, MPV17L2, CYP4X1, UQCRB, NDUFAF7, FKRP, RGS10, HYKK, PARP14, CNNM4, TANK, MBP, CDIPT, SLC25A23, ETFA, SKIC3, MCL1, SPAG1, POMP, PXK, ABHD15, GPR180, HADHB, XPNPEP3, MYH6, HEXB, PPM1L, HK3, ALDH9A1, SELENOO, PRDX3, GPT2, ANK2, ARL6, CLGN, BICC1, SLC25A20, MYH4, PPP1R14C, CTBS, RNF149, SOS1, NIBAN1, CEP89, LPGAT1, UBE2D1, NT5C2, TXNDC16, SIRAL1, CHKA, CLK1, SH3BGRL2, ACSL1, POFUT2, PLA2G4C, TRIM4, IL1RAP, CCDC127, PPP2CB, LTA4H, CYBRD1, MTX3, ERICH5, PCYOX1, BLZF1, CEP63, SMIM20, MTHFD2, ELOVL7, ATP11B, SLC25A52, CD55, TMEM164, TPBG, NCOA7, DPH1, COX7A2, RTN1, BAZ2B, CUX2, KHDRBS3, TMEM127, SORBS1, GNPDA2, IRAK4, MPP7, LMBRD1, DPP8, PDPR, PLEKHO2, EPHX1, CROT, GRAMD4, DGKE, F13A1, PIP5K1A, IFT56, PPIP5K2, TNKS, ATP5MK, MOSPD1, SLC1A3, MAP1LC3B2, SECISBP2, THNSL1, IRF6, ZC3H6, HMGCL, SYVN1, HADHA, TUBB6, FN1, PLEKHM2, EIF5A2, WDR19, PAG1, NT5DC3, HNRNPCL1, GLYR1, SRXN1, ITFG1, MGAT5, TSPAN15, RECK
Column: MOL2-16-1795-s002.xlsx-Upregulated_proteins-Unnamed_1
Caption: downregulated in MDA‐MB‐468 and 485 DEPs (232 upregulated and 253 downregulated) in MDA‐MB‐231 (Table **S3**)  Table S3. DEPs between NAM‐treated cells and controls  Click here for additional data file

Genes (659): GEMIN8, SPAG5, ACACB, OBI1, HIRIP3, MAD2L1, LRRC58, BZW2, CAB39, KCNQ5, PRIM1, PALMD, OBSL1, TCF3, FANCI, LGALS3BP, CLIC3, PPT1, IL6ST, CASP8AP2, SKP2, TIFA, MARCKS, GTF2I, HSD11B2, KIAA1143, SYF2, RASSF5, MORF4L2, ITGB6, NDC80, SYCE1, TSPAN14, SLC2A1, HACD1, EDF1, ADI1, PRR11, DSP, EFEMP1, NHERF2, ARHGAP11A, SLC6A14, BCL2L12, KMO, ANTKMT, TPRN, CKLF, RIF1, HAT1, GGT6, FAM111B, PLPP3, ANKMY2, CNN3, ZBTB7B, RBMS2, DUSP16, NEURL3, CADPS, CP, TRIM33, SLC4A11, RARRES1, CAPRIN1, GBP2, IQGAP3, AAMP, CETN3, SPTBN1, C12orf57, AHNAK2, MAFF, SCNN1A, AVEN, NTHL1, FSD1, NHSL3, TIMELESS, CDC25C, RDH10, CYP1B1, ZBTB7A, PDCL3, SPATS2L, TIMM17A, UNC93B1, IREB2, GLYATL2, MUC1, MFSD1, CKAP2L, AK5, CXCL1, IGFBP4, TK1, DAG1, RPL38, POLD3, PRORP, CCDC86, SAP30, GSTM4, ADD1, UBA52, CFAP410, ALPP, MASTL, CDC20, TFAP4, CDC6, DPY30, DDX5, HLA-DQB1, ADD3, STEAP4, PKP2, HLA-DRB1, TLE3, ZNF146, ELF3, RMI2, ZFP36L1, CDC45, IFRD2, UBE2C, SMYD2, PLOD2, SAMD1, CEP55, CRIM1, CD14, EGFL7, CTSS, TRAF7, RRP36, ANXA6, ISG15, IRX5, PBX1, COP1, SDHAF2, HFE, CERS4, L1CAM, FOSL1, WEE1, SUMO2, KCNN4, IKBKE, GNE, AFAP1, CENPU, ESRRA, S100A10, CEP152, ANLN, SERBP1, RAD18, NGRN, DSC2, PINX1, BRIP1, IFIT3, C6orf132, CAV1, SHKBP1, SAMD12, SH3YL1, CHML, ECT2, P4HA1, GTSE1, MOB1B, CAPN13, FAM13A, USF3, FADS3, PRKAR1B, LAMB1, CYBA, RAD51, CALD1, KLF16, MKI67, POLE, FSTL1, CBX2, DUT, TMA7, PROSER2, PPP1R9A, ESPL1, OAS1, TRIP13, SACK1H, ZNF618, MORF4L1, OASL, ST6GAL1, MLKL, CTSD, DCLRE1B, GINS2, GPRC5A, ATP1B1, PIGH, LZTS2, ATP6V0D2, PSME3IP1, TCOF1, FANCG, NSMCE4A, UBE2E3, SMTN, TRIM29, HDAC2, WWP2, CDCA8, PRKCD, GMEB1, B3GALT5, PIN4, DDX54, KIF2C, SEMA3C, TCEAL1, DROSHA, ZMIZ1, PIAS1, CCNB1, MBD3, PHLDB1, IRF2BP2, AMDHD2, CCN2, QSER1, RXRA, PSPC1, RBPMS, POLR1D, NUFIP1, KPNA2, ETV6, F11R, MLF1, BTF3, TMEM129, RTN4IP1, OLFM4, ZBTB2, TRIP10, BCL2L1, MEIS2, BCAR3, PITX1, KIF23, SNTA1, FGD3, LGALS9, CLASP1, BACE2, CNBP, TRABD, SAA2, DLGAP5, ANKRD1, RCOR2, ARLN, FAM199X, TRPC4AP, SDHAF3, ANXA8, S100A14, MYADM, TGFBI, PSMB10, CDK6, AURKB, PBK, STIL, RBM3, MX1, HBEGF, PMEPA1, LAMA4, PUS7, NIFK, CYP1A1, JADE1, MAD2L1BP, CTSV, CCDC73, MYO10, HMGCS1, PPCDC, CFDP1, ZNF217, CD151, KEAP1, CDR2, TFCP2L1, MAGI3, MUC5B, CCN1, HLA-DRA, TAGLN, YBX2, PIP5K1A, MAGEA6, NOLC1, PAWR, CDCA2, STK25, GPCPD1, RACGAP1, SSBP3, DCAF6, NUSAP1, CDKN2A, HMMR, C19orf33, R3HDM1, TRIM22, PCNA, TOP2A, SMARCA1, GRIA1, VRK3, TGFB2, NAV1, PDLIM2, SORBS3, PLK1, PLAT, KIN, OTUB2, RPL7L1, CRABP2, BCAT1, PTGES, ARHGAP29, KIFC1, ARHGEF39, DDR1, RPS6KA4, SKA1, NSD2, ETS1, NCOR2, KIF22, MYH7B, BCL3, LYSMD2, RRM1, MELK, DIAPH3, CKAP2, PRIM2, SNAPC4, BST2, RIGI, UBAP2, CHEK1, SCARB1, FOXM1, DNAJB6, URM1, SGO1, PPP2R5C, NIN, UBE2L6, CAPN15, RIOX2, SATB2, CHAF1B, CWC25, DHRS3, ITGA6, RNF115, CCNA2, INCENP, GMNN, NFATC2IP, HASPIN, UROD, PLEKHG3, SSNA1, SLC16A3, PLAU, TMOD1, PROM2, TENT2, JUN, ADGRG1, IGFBP3, IVNS1ABP, TLK2, GLT8D1, UGCG, NRG1, IL1A, CUL7, DAB2IP, NOB1, AP1G2, UBE2S, PLEKHA7, KIF20A, COL8A1, SERPINH1, ARFGAP2, ATP1A1, CTNNA1, DDX21, OCIAD2, CDCA3, CNTRL, PLAAT3, SNX3, RRP15, OXA1L, TAB2, ANXA8L1, BYSL, UCK2, ATL1, ANP32E, ARHGAP19, CD46, HDGF, PPAN, ARL4C, CXCL8, CNKSR2, SKA2, C1orf116, MAP7D1, FPGS, CNN2, DYNC2I2, DIRAS2, PHF20, CD63, TNS3, DBF4, TTK, IFT25, SLC29A1, PSRC1, JADE2, CD320, EPS8L2, RASSF1, EXPH5, RBBP7, DMBT1, RAB11FIP2, MMP14, GINS3, PSCA, PDCD4, PLIN2, NHERF1, BCAS1, S100A4, SLC7A2, ZNRF2, HLA-DRB3, MTA3, NAV3, IRF9, MRFAP1, PRC1, PTX3, MIS18A, TXNDC9, WDR76, PHF19, ZFYVE21, ZYX, KCTD14, RAD51AP1, KIF18B, TACSTD2, SPIDR, PAGR1, CBLC, BIRC5, RRP7A, ZWINT, SDC1, TPM4, KLK5, PRXL2C, CKS1B, RBM19, CHMP4B, NUF2, SLURP2, SLC7A11, PTGES3L-AARSD1, GPSM2, SERF2, CENPE, CEACAM1, USP1, ADNP, TOM1, LIN7B, TIGD2, PRSS23, TSPAN1, CDK2AP1, GNG5, RRM2, RFWD3, LRR1, SLC43A3, GLUL, PLEKHG4B, LTV1, FANCD2, PPIL2, ZNF706, ARHGDIB, SPC24, TYMS, C3orf38, CCNB2, ATP6V0A4, C4A, SCD, F3, LAPTM4A, MAPKAPK5, WDHD1, ITPK1, STEEP1, FBXO3, NEK6, RB1, ADRB2, UBE2T, SLC38A1, SAPCD2, FAR1, ZFAND5, CAVIN2, MMP7, CLN3, ADGRF5, DSC3, LIPA, TPX2, GRAMD1A, S100A2, MXRA5, TACC3, IFITM3, LIG1, TBL1XR1, DHFR, CRTC2, DTL, ADSS2, TPD52L1, DOP1A, DDX11, MIS18BP1, CPAP, SKA3, POLA1, BBOX1, ALDH1A3, CHD6, NCAPG2, EPHA4, ENDOG, EPS8L1, LY6D, BUB1, VGLL1, RCAN1, PWWP2A, PTTG1, RSRC1, NUP50, RERG, F2RL1, EPB41L1, ESF1, LRG1, WT1, RAI1, LYPD3, BLTP2, RTF2, OAT, TRPS1, HSPB1, CDYL2, B4GALT5, MEF2D, SLC2A6, TIMM8B, GCNT1, CDC123, EPN3, AGAP3, C3, ALPG, UBE2E1, ENKD1, FYTTD1, CINP, SELENOH, IFIT1, DNAJC15, P3H2, IFIH1, ATP1B3, PDLIM5, CDH5, SLC22A4, NEXN, SPDL1, SLC5A1, SLC4A7, CENPF, ZNF106, SUMO4, IFI44, ZHX2, TGFB1I1, HMG20B, CARD6, BCAR1, STEAP3, ADGRF1, ERF, KLK6, GJA5, AURKA, ELAPOR1, XAGE1B, MIEF2, HELLS, FOXA1, MEST, KNSTRN, FDFT1, FNDC3B, CDC7, UBR7, ASPM, MGP, THBS1, SLC39A1
Column: MOL2-16-1795-s002.xlsx-Downregulated_proteins-Unnamed_1

Paper: PMC9067146 (part 2 of 2)
